Paper: PMC11188533 (part 4 of 4)
Source: Rummagene, which extracts columns of genes from supplementary tables. Genes are given as human symbols even where the study used another organism, and not in the table's order.

Column: 12993_2024_240_MOESM2_ESM.xlsx-Supp_Figure_8A-Unnamed_154; 12993_2024_240_MOESM2_ESM.xlsx-Supp_Figure_8A-Unnamed_170; 12993_2024_240_MOESM2_ESM.xlsx-Supp_Figure_8A-Unnamed_250
Genes (8): MT-ATP6, CAPS, MT-ND4, MT-CO2, MT-CO1, MT-CO3, MT-ND1, MT-ND2

Column: 12993_2024_240_MOESM2_ESM.xlsx-Supp_Figure_8A-Unnamed_274
Genes (15): SGCZ, BRINP3, NCAM2, UTY, PCDH17, DACH1, CAPS, DSCAM, KIRREL3, CNTN5, PRR16, CHRM3, PRKG1, UNC5D, NFIB

Column: 12993_2024_240_MOESM2_ESM.xlsx-Supp_Figure_8A-Unnamed_282
Genes (17): GPC5, CAPS, MT-ND1, MT-ND4, SEMA3E, SEMA6D, NPSR1, MT-CO3, MT-ND2, GALNT14, ITGBL1, KIAA1217, MT-CO1, DLC1, RSPO2, MT-CO2, MT-ATP6

Column: 12993_2024_240_MOESM2_ESM.xlsx-Supp_Figure_8A-Unnamed_370
Genes (63): SLIT3, DGKG, ZFPM2, CAMK2A, LMO7, TAFA1, RASAL1, AFF3, ARPP21, NELL1, RASGEF1B, SLC17A7, SV2B, C1QL3, DPYD, GRIK3, UTY, BMPR1B, PLXDC2, SLC24A4, ARL15, MSRA, TAFA2, NELL2, ZEB2, PEX5L, CEMIP, EFNA5, EFCAB6, IQGAP2, CSGALNACT1, SOX5, TIAM2, NFIA, PTPRK, PRKCG, NFIB, KALRN, ATRNL1, ALCAM, CALN1, ANO3, NCKAP5, NLGN1, AK5, MICAL2, GRIN2A, PBX1, PRKG1, PTK2B, CRTAC1, XYLT1, NKAIN3, MEIS2, TACC1, ST6GALNAC5, GALNT9, CAPS, YPEL2, PHACTR1, GRIA3, CADPS2, CAMK4

Column: 12993_2024_240_MOESM2_ESM.xlsx-Supp_Figure_8A-Unnamed_378
Genes (57): MT-CO3, GABRB2, CACNA2D2, NSG1, TENM2, TMX4, RBMS3, XKR6, TSHZ2, GALNT13, SLC32A1, NHS, RAB3C, MT-ND2, SPOCK3, GPC6, HSPA5, CHGA, SAMD5, CAPS, GRIK1, CEP112, CNTN4, RNASEK, RESP18, MT-CO1, MT-ND4, CD81, KCNC2, SDK1, CTSL, KCTD8, GPC5, ALK, BCL11A, SHISA6, MT-CO2, KCNIP1, KLHL1, GABRA1, SCG2, HSP90B1, MT-ATP6, CNTN5, FKBP2, CNTN6, RNPC3, MT-ND1, TXNDC15, SEC62, PDIA6, GABRG2, FGF13, TMEM158, PCDH15, CDH18, BSG

Column: 12993_2024_240_MOESM2_ESM.xlsx-Supp_Figure_8A-Unnamed_386
Genes (13): UTY, CAPS, ANGPT1, GRIA3, DOCK4, UNC5D, PDE1C, SPAG16, COL18A1, SIM1, CADPS2, PRLR, ERBB4

Column: 12993_2024_240_MOESM2_ESM.xlsx-Supp_Figure_8A-Unnamed_394
Genes (12): SEMA3A, MT-CO1, CAPS, MT-ND4, MT-ND1, MT-CO2, PBX3, MT-ND2, TRPM3, MT-ATP6, CTNNA3, MT-CO3

Column: 12993_2024_240_MOESM2_ESM.xlsx-Supp_Figure_8A-Unnamed_402
Genes (144): KCNIP4, LINGO2, SGCZ, HCN1, VGF, CIT, ADARB2, PLCB1, LRRTM4, SLC35F4, EDIL3, ARHGAP26, NEBL, DYNC1I1, SLC24A3, ATXN1, ICAM5, RASAL1, RREB1, CRIM1, RBMS3, MED12L, PTCHD4, OPCML, CCDC148, GABRB1, RIPOR2, GABRA2, THRB, GRID2, CCDC85A, GRIN2A, RIT2, STXBP5L, SGCD, USP29, PDZRN4, RASSF8, RGS7, NOVA1, ADAM12, BAIAP3, PCDH15, GLRA3, NCALD, NKAIN3, UNC5C, KCTD8, NEK10, UNC80, KCNAB1, NCAM2, IQGAP2, SORCS1, ABLIM2, ILDR2, KCNJ3, SPOCK3, WDR17, CTTNBP2, STXBP5, CFAP54, SYNE1, SLC2A13, KIRREL3, PRKG1, SIK3, CAMK2A, MBNL2, ATP2B4, PCSK2, PCDH11X, CADPS2, PIP5K1B, DOCK10, RASGEF1A, PRICKLE2, CDH9, UNC5D, HAP1, ZBTB7C, INPP4B, DGKB, ENAH, TENM3, ALCAM, GRB10, ME3, SYT1, IQSEC2, KCND2, CELF1, HDAC9, DPP10, XYLT1, HS3ST4, CDH13, KIAA1217, TAC1, LRFN5, RTL4, PAM, GHR, NECAB1, NTNG1, SPOCK1, KCTD16, CELF3, CAMKV, DLGAP2, SDK1, GAA, NRCAM, KCNH1, BRINP3, SSBP4, ASIC2, LDB2, NPSR1, CAP2, LRRC4C, FRMPD4, ZDHHC14, PTP4A2, PABPN1, SPECC1, AGBL4, NRXN3, MTUS2, CELF5, OTUD7A, GRM7, CAPS, TMEM191C, FRMPD3, GRIA1, PACSIN1, TMEM132D, UTRN, DGKG, LRP1B, RYR2, CCDC30, SV2C

Column: 12993_2024_240_MOESM2_ESM.xlsx-Supp_Figure_8A-Unnamed_410
Genes (32): CHL1, CAPS, MT-CO2, NCKAP5, PTPRO, PLXNA2, NNAT, TTC28, MT-ATP6, KLHL29, MT-CO1, MT-ND4, PIK3R1, SYN3, EPHA3, FRMD4B, MT-ND2, THSD7A, MDGA1, TCF4, PAK5, ZBTB20, NPAS3, CUX2, EPHB1, SEMA5B, MT-CO3, ZEB2, MT-ND1, BACH2, FRMD5, IGFBPL1

Column: 12993_2024_240_MOESM2_ESM.xlsx-Supp_Figure_8B-Unnamed_2
Genes (20): TUBB, SLC17A7, SNCA, TMSB4X, PTMS, UTY, EPHB1, SNCB, EEF1A2, CAPS, UCHL1, HSP90AA1, PKM, CCK, PRKCB, TUBA4A, STMN1, NDRG4, ALDOA, PCP4

Column: 12993_2024_240_MOESM2_ESM.xlsx-Supp_Figure_8B-Unnamed_10
Genes (15): CAPS, LRRTM4, CSMD3, KCND2, ADARB2, GRIA1, MGAT4C, ADCY8, NALF1, SGCD, LINGO2, ASTN2, IL1RAPL1, ERBB4, NRG3

Column: 12993_2024_240_MOESM2_ESM.xlsx-Supp_Figure_8B-Unnamed_18
Genes (39): PSD, NECAB1, ATP2B2, MEF2C, GPRIN3, PHACTR1, SLC35F3, GRIN2A, TRPM3, PMEPA1, SPOCK1, ST6GALNAC5, CAPS, GPR88, MCTP1, HTR1F, GRM3, FRMPD4, SYT7, CHST1, NCOR2, MICAL2, GAS7, ROBO2, DLGAP4, FRAS1, PTK2B, NOS1AP, FSTL4, HPCA, CAMK4, EPHA4, DDX3Y, KLF9, NGEF, NPAS2, TMTC1, NRG1, PENK

Column: 12993_2024_240_MOESM2_ESM.xlsx-Supp_Figure_8B-Unnamed_114
Genes (113): FRMPD4, GPM6B, EPHA4, KCTD8, KCTD1, SYNDIG1, SLC35F3, KCNC2, FKBP1A, CAMK4, FLRT2, CSGALNACT1, TRPS1, UTY, ADORA2A, EFNA5, GAD1, BCL11A, COL9A3, ATP2B1, ARHGAP10, NOS1AP, BCL11B, PRKCB, MEIS2, ARPP19, CACNA2D2, PENK, RGS9, SGK1, SLC2A13, GNAL, PPP1R1B, GPR88, ITPR1, CACNB2, GNG7, PTPRM, SHISA9, GRM3, B3GALT1, PDE1C, USP25, SEZ6, HTR4, ARHGAP6, STOX2, TMTC1, SH3RF2, NECAB1, RUNX1T1, PCDH10, ARL15, FRAS1, SMPD3, STK32A, MEF2C, GPRIN3, RGS20, ELMOD1, KANK3, GUCY1A1, PRKD1, ADCY5, GRIK3, NETO1, INF2, PHACTR1, LIN7A, PDE7B, HTR1F, CAPS, RYR3, LRRK2, GAD2, SLC4A4, WFS1, PDZD2, ADK, DIAPH2, GABRD, NPAS2, KCTD16, CALCRL, KCNAB1, DRD2, PCP4, DPY19L3, PLCXD3, OTOF, ACTN2, LMO7, OSBPL8, HS6ST3, SEMA3E, ROBO2, CACNB4, SV2C, PDE1B, RASGEF1B, PCMTD1, KCNJ4, HPCA, KCNQ5, MPPED2, ZFHX3, MAPK4, ATP2B2, CACNA2D3, CNKSR2, RARB, BAIAP2, FOXP1

Column: 12993_2024_240_MOESM2_ESM.xlsx-Supp_Figure_8B-Unnamed_122
Genes (68): GULP1, NOVA1, KCNJ6, CAMK2D, ERBB4, RESP18, SCN5A, KHDRBS2, CHRM3, ANKFN1, TRPC5, LUZP2, SLC8A1, AGBL4, LINGO2, RTL4, PPM1E, NPAS3, NRP2, PHACTR2, ASTN2, ZBTB7C, TAFA2, GRIK1, CADPS2, CEP112, AFF2, IL1RAPL2, ARHGAP24, DSCAM, SLC35F4, CDH8, TSHZ2, DAB1, RGS6, PCDH15, CAPS, SLC17A6, FSTL5, ADCY8, CCDC85A, OXR1, KIF26B, ELAVL4, SDK1, NRG3, DPYD, ADCYAP1, TAFA1, NTNG1, PODXL2, APOE, NXPH1, ADAM12, DNER, CDH10, CLMP, FARP1, NR2F2, ADARB2, KCNJ3, GABRB1, PAM, BDNF, BAIAP3, SCG2, TMEM108, KCNH7

Column: 12993_2024_240_MOESM2_ESM.xlsx-Supp_Figure_8B-Unnamed_130
Genes (12): SLC17A7, PENK, CAPS, UTY, PCP4, HSP90AA1, VWC2L, UCHL1, TUBB, GPR88, RAPGEF5, ALDOA

Column: 12993_2024_240_MOESM2_ESM.xlsx-Supp_Figure_8B-Unnamed_138
Genes (5): PLD5, CHSY3, PCDH7, CAPS, TMEM132D

Column: 12993_2024_240_MOESM2_ESM.xlsx-Supp_Figure_8B-Unnamed_146
Genes (64): ANO3, PREX2, SYNDIG1, GNAL, KCNQ5, DIAPH2, NECTIN3, ADORA2A, GUCY1A1, EPHA4, NNAT, NETO1, PDE7B, SEZ6, ITM2C, WFS1, SHISA9, MPPED2, CDH6, MEIS2, HTR1F, GPR88, CAMK1D, CAPS, PPP1R1B, SLIT2, ARHGAP10, NCDN, RGS7BP, BCL11B, PENK, WASF1, CALCRL, SYT7, PCP4, NECAB1, CNKSR2, RASGRP1, FSTL4, PDE11A, PDE1C, RARB, PRKCB, EPHB1, SNCA, GNG7, MEI4, ITPR1, CSGALNACT1, TMTC1, ST6GALNAC5, CYP26B1, ADK, ID4, PCDH10, SORCS1, SLC35F3, RPS6KA5, UTY, SCHIP1, PTMS, FOXP1, ARPP19, TRPM3

Column: 12993_2024_240_MOESM2_ESM.xlsx-Supp_Figure_8B-Unnamed_154
Genes (50): UNC5C, HDAC9, ZMAT4, GRIK1, DAB1, NR2F2, KCNIP1, CAPS, DPYD, FARP1, ANKFN1, PTPRG, PPM1E, CAMK2D, NRG3, LINGO2, FIGN, IL1RAPL2, DSCAM, NPAS3, ADAM12, BRINP3, PTPRT, GRM1, NRP2, PHACTR2, ERBB4, ADARB2, APOE, CDH10, GULP1, PCDH7, TSHZ2, CEP112, NTNG1, SOX6, CHRM3, CDH18, CDH13, SDK1, CDH4, PCDH15, PIP5K1B, TAFA2, BAIAP3, ADCY2, ASTN2, KCNH7, TMEM108, CDH8

Column: 12993_2024_240_MOESM2_ESM.xlsx-Supp_Figure_8B-Unnamed_162
Genes (19): MGAT4C, PENK, TRPM3, SYNPR, REEP5, ATP6AP2, PCP4, NPY, CAPS, ARL6IP1, RBP4, SERINC1, CTSL, CHRM2, RELN, UTY, SERPINI1, HSP90B1, CACNA2D2

Column: 12993_2024_240_MOESM2_ESM.xlsx-Supp_Figure_8B-Unnamed_170
Genes (10): CAPS, SCHIP1, NLGN1, HTR2C, VWC2, ADAM12, CEP112, IL1RAPL2, PIP5K1B, NKAIN3

Column: 12993_2024_240_MOESM2_ESM.xlsx-Supp_Figure_8B-Unnamed_178
Genes (12): ZFHX3, GPR88, ATP2A2, DIAPH2, GDA, TUBB, UTY, CHGB, CAPS, ENC1, BCL11B, PRKCB

Column: 12993_2024_240_MOESM2_ESM.xlsx-Supp_Figure_8B-Unnamed_194
Genes (29): ELMO1, ATP2A2, NPY, ATP1A1, FSTL4, APLP2, HTR1F, HSP90B1, IGSF11, HSP90AA1, PDE7B, CAPS, CRTAC1, SPARCL1, UTY, PDE11A, SERINC1, RTN4, SMAD3, THY1, LAMP5, PSMB1, ITM2C, BPNT2, FAIM2, ID2, EEF1A2, CALN1, RBFOX3

Column: 12993_2024_240_MOESM2_ESM.xlsx-Supp_Figure_8B-Unnamed_226
Genes (16): CAPS, ADAMTSL1, NPTXR, CDH13, TOX, SERINC1, TENM3, LDB2, ITM2C, LYPD1, ABI3BP, UTY, GPC6, SATB1, TSHZ2, CACNA2D3

Column: 12993_2024_240_MOESM2_ESM.xlsx-Supp_Figure_8B-Unnamed_242
Genes (52): SATB2, SATB1, RORB, TMEM132A, LHFPL6, HS3ST2, SORL1, FOXP1, RCAN2, OSBPL3, CHSY3, THSD7A, CAPS, SIDT1, SERINC1, SDK1, NECAB1, CDH6, NPTXR, COBL, EPHA4, PPARG, HS6ST3, KCNT2, CDH8, MYRIP, HTR1F, UTY, LDB2, PDE4D, KLHL29, KCNAB1, PCDH15, CCK, CACNA2D3, GPC5, PRKCB, KCNK2, GABRG3, SPOCK3, GPC6, ATP1A1, KCNH5, CDH12, SYNDIG1, ASAP1, SLC2A13, NELL1, FHOD3, GFRA2, XIRP2, PEX5L

Column: 12993_2024_240_MOESM2_ESM.xlsx-Supp_Figure_8B-Unnamed_250
Genes (39): CDH9, NKAIN3, INPP4B, CAPS, PCDH17, UNC13C, SLC4A4, ZBTB20, CACNB2, ESR1, GRIK1, PCSK5, LHFPL3, THSD7B, DSCAML1, SEMA6D, ALCAM, RELN, DACH1, TIAM1, DPYD, SLC24A2, MGAT4C, NRP2, NDST4, TOX3, QKI, LMO7, NXPH1, PRKCA, COL25A1, FSTL5, RBMS3, PCDH11X, ZFPM2, LMO3, TRPM3, NDST3, ARHGAP6

Column: 12993_2024_240_MOESM2_ESM.xlsx-Supp_Figure_8B-Unnamed_258
Genes (106): EPHA4, SEZ6, PLCXD3, CACNA2D2, WFS1, CACNG3, UTY, GABRD, ADORA2A, EPHA6, PENK, PDE7B, PDE11A, OLFM1, KIRREL3, HTR1F, EPHB1, CPNE7, SLC35F3, GAD2, LIN7A, MEIS1, KLHL1, MCTP1, KCNC2, MPPED2, ITM2C, RGS7BP, ROBO2, PCDH11X, GNG7, LRRK2, CAMK4, RUNX1T1, ID4, NOS1AP, FRAS1, NETO1, POU6F2, SYNPR, NDRG4, PRKD1, WASF1, PDE1C, GNAL, ARHGAP6, KCNQ5, CPNE4, BCL11B, SNCA, PREX2, CDH6, ST6GALNAC5, PDZD2, GPRIN3, GPR88, GAD1, GPM6B, PRKCB, KCNAB1, SLC2A13, GRIK3, SLC32A1, ARHGAP10, FOXP1, HPCA, C1QTNF4, ELMOD1, CYP26B1, PCP4, CALCRL, CSGALNACT1, ADK, TMSB4X, CNKSR2, HTR4, ARPP19, MEIS2, HSP90AA1, TENM1, BCL11A, MYO5B, SLC17A7, ATP2B1, PPP1R2, SIX3, GUCY1A1, PTMS, OSBPL8, NECAB1, CAPS, USP25, TMTC1, SEMA3E, STOX2, DSCAML1, UNC5D, ADCY5, SMPD3, PCDH10, ALDOA, PDE10A, ATP2B2, SPHKAP, RYR3, RARB

Column: 12993_2024_240_MOESM2_ESM.xlsx-Supp_Figure_8B-Unnamed_266
Genes (68): DPYD, DSCAM, PAM, PLCB4, COL18A1, NOS1, KCNJ6, CADPS2, TSHZ2, PCDH15, LINGO2, DAB1, NPAS3, SLC17A6, ADAM12, TMEM108, CDH18, SRGAP2, GULP1, CDH13, PIP5K1B, ADCY8, VWA5B1, ARHGAP24, ZBTB7C, ERBB4, DNER, ASTN2, DOCK10, NTNG1, FARP1, NRG3, CDH4, GRM1, TAFA2, PHACTR2, KHDRBS2, GRIK1, OXR1, BAIAP3, NXPH1, CDH8, KCNH7, KCNH1, RREB1, FSTL5, IQGAP2, CLSTN2, PLD5, LUZP2, CCDC85A, NOVA1, NWD2, HS6ST3, ADARB2, SEMA5A, GALNTL6, IL1RAPL2, NPSR1, CAPS, TAFA1, THSD7B, SLC35F4, AFF2, CHRM3, CEP112, PPM1E, NR2F2

Column: 12993_2024_240_MOESM2_ESM.xlsx-Supp_Figure_8B-Unnamed_274
Genes (45): SYP, CDH12, EFNA5, SATB2, RORB, ITPR1, MPPED2, ATP2A2, PSAP, CHGA, CD47, RSPO2, BMPR1B, HSP90AA1, SERINC1, ATP2B2, THY1, CAPS, HS3ST2, HSP90B1, CCK, CDH13, GRIK4, NPTXR, UTY, ARL6IP1, CACNA2D3, PTPRT, CNTN5, MPPED1, CNTNAP4, ITM2C, DKK3, KCNC2, CHGB, NPTX1, BCL11A, SLC24A2, FAIM2, RXFP1, FRMD5, ATP6AP2, ATP1A1, ATP6V0C, FSTL4

Column: 12993_2024_240_MOESM2_ESM.xlsx-Supp_Figure_8B-Unnamed_282
Genes (21): PRR16, PDZRN4, ZFPM2, NKAIN3, DCC, TANC1, GALNTL6, CDH8, ALCAM, MGAT4C, ROBO1, CHRM3, DACH1, CAPS, LMO3, LUZP2, NDST3, BRINP3, NTNG1, PIP5K1B, DOC2B

Column: 12993_2024_240_MOESM2_ESM.xlsx-Supp_Figure_8B-Unnamed_290
Genes (51): WASF1, ALDOA, PCP4, GNAL, SLC1A2, GRM8, ITM2C, ELMOD1, LYPD1, CAPS, MCC, SOX5, HTR4, GRIK3, PDE1C, SNCA, BCL11A, GPR88, DIAPH2, PCDH10, GAD2, NETO2, SLC35F3, CRYM, TAC1, OLFM1, SLC32A1, TCF4, CACNA2D3, MPPED2, UTY, NFIB, WFS1, RARB, FRMPD4, EPHB1, PRKCB, EPHA4, SEZ6, NPTXR, SMPD3, SGK3, FOXP1, TOX, BCL11B, PDZD2, SLC17A7, PCDH17, NECAB1, SLC24A2, RASGEF1B

Column: 12993_2024_240_MOESM2_ESM.xlsx-Supp_Figure_8B-Unnamed_298
Genes (38): UNC5C, SCN5A, TMEM163, APOE, CNTN5, NOS1, BAIAP3, PCDH15, ARHGAP24, KHDRBS2, SLC17A6, HS3ST4, CCDC85A, CAPS, TAFA2, ALK, UNC5D, NTNG1, MEIS1, PIP5K1B, LCORL, FARP1, TMEM108, CDH10, NWD2, CLMP, ADAM12, NR2F2, ZBTB7C, ASTN2, CDH8, CDH4, PCDH11X, NRP2, GRIN3A, GLRA3, PBX3, BRINP3

Column: 12993_2024_240_MOESM2_ESM.xlsx-Supp_Figure_8B-Unnamed_306
Genes (95): SNCA, LDHA, SEC14L2, CNTNAP3, ARL6IP1, SATB2, LMO4, FRAS1, INF2, NR4A2, TUBB2A, EEF1A2, IGSF21, STMN1, RTN4R, MYL6, OLFM1, KCTD16, COX6C, MEF2C, TCF4, PTMS, TMTC1, LINGO1, NTNG2, ALDOA, SYP, CAPS, KCNT2, CSGALNACT1, GPM6B, SMOC2, KCNV1, CHGB, YPEL3, CX3CL1, CPNE7, GALNT14, OPRK1, RNF187, ZFHX4, RGS12, MPPED2, ANKRD33B, ATP2B1, BSN, RARB, CADM4, EIF1, RUNX1T1, TUBA4A, NPTXR, IVNS1ABP, ATP6AP2, CALM1, BTF3, TMSB4X, SERINC1, TOMM20, TRHDE, CCK, HOMER1, SELENOK, ITM2C, PPP1R2, PPP1R1A, ARL6IP5, HPCA, SLC17A7, NPAS2, CPNE4, ATP2B2, UQCRQ, KCNQ5, SLC2A13, CUX1, RTN4, ARPP19, STK32C, COL11A1, MEIS2, CTSL, ROGDI, PENK, SLC39A10, ATP1A1, MAP2K1, MACROD1, CLSTN1, CUX2, RASGEF1B, PLCL1, SCN1B, NFE2L1, NPTX1

Column: 12993_2024_240_MOESM2_ESM.xlsx-Supp_Figure_8B-Unnamed_314
Genes (35): NTM, NAV2, NEBL, GRIK2, HCN1, CAMK2D, ZBTB7C, GALNTL6, NOVA1, ANKFN1, RGS7, SLC24A3, NPAS3, NOL4, PCDH7, CCDC85A, PDZRN4, DSCAM, ADARB2, NR3C2, CNTN5, USP29, DAB1, ASTN2, EDIL3, ADAM12, CAPS, LHFPL3, BAIAP3, CACNA1A, NTNG1, NKAIN3, SORCS1, KHDRBS2, UNC13C

Column: 12993_2024_240_MOESM2_ESM.xlsx-Supp_Figure_8B-Unnamed_322
Genes (125): DKK3, SLC24A2, TMEM121B, NXPH3, ESRRG, SLC17A7, VOPP1, ARL6IP1, THSD7B, ETV5, ARAP2, KCNMB4, SEMA5B, NFIA, NPAS2, SEZ6, VXN, UTY, RASGRP1, IGF1R, NHSL2, BCL2, ITM2C, ADORA1, SLC1A2, ATP6AP2, CSGALNACT1, SULF1, CAPS, CHSY3, OGFRL1, KLF9, HIVEP1, SDK2, MGLL, DIP2A, B3GALT1, CAMK4, SATB2, PDE1A, NR4A2, NETO2, HS6ST2, TMEM178A, CCN3, GLRA2, ATP10A, ZFPM2, TLE4, SOX5, IPCEF1, GALNT14, COL23A1, ADCY1, FRMPD4, CCN2, PRSS12, FOXP1, B3GALT2, OSBPL3, POU6F2, CPE, RGS6, NEUROD6, USP46, SULF2, OPRM1, PTK2, BCL11B, NR3C1, FLRT2, BRINP2, CHL1, SDK1, CDH11, PRKD1, GAS7, PCSK5, SPOCK1, SYNGR1, PRNP, RAI14, HS3ST2, GALNT9, NETO1, FAIM2, B3GAT1, KCNIP3, COL8A1, STAMBPL1, FUT9, RAB8B, PLS3, EFR3A, NCALD, SLC35F3, GNG12, NFIB, CNTNAP4, GABRA5, OLFM1, ATP2A2, ADGRA1, RPH3A, NFIX, KHDRBS3, MITF, PGM2L1, GRIK3, RASGEF1B, PLCXD3, DLC1, SEMA6D, SERPINI1, NPTX1, TMEM132A, ATP1A1, PTPRT, GALNT10, DPP10, PRKCB, SHISA6, TSHZ3, CDH13, MPPED1

Column: 12993_2024_240_MOESM2_ESM.xlsx-Supp_Figure_8B-Unnamed_330
Genes (98): TSHZ2, TMTC2, CDH8, TRDN, GRID2, EDIL3, GRIK1, LRRC4C, NPAS3, FARP1, RHBDL3, RTL4, CUX1, CAPS, SLC17A6, GPC6, SLC4A4, RBMS3, DCC, BAIAP3, CACHD1, LIMCH1, PLPPR1, RERG, TAFA2, KIRREL3, SLC2A13, SEMA3A, PLXDC2, GLRA3, GPR149, ZFHX3, ZBTB20, EPHA6, MEIS1, KCNB2, MAML3, NEBL, FSTL5, TMEM132D, NCAM2, LINGO2, NXPH1, PAM, GALNT7, PCDH11X, LRRTM4, HAP1, PCDH15, SYNPR, CPNE4, KHDRBS2, CCDC85A, GHR, CPNE5, SLC8A3, GABRA2, SORCS1, NOS1, LUZP2, GPC5, TACR1, CNTN5, KCTD16, KLHL1, ALK, GABRG3, SLC24A3, CNTN3, SOX6, HS6ST3, PARD3B, UNC13B, TAFA1, SCG2, DGKB, TRPC4, TTC28, PHACTR2, ABI3BP, NDST3, PBX3, SGCD, HTR2C, PLPP4, KCNQ5, UNC13C, CDH4, GRIN3A, ADRA1A, APOE, TAFA5, RBMS1, DAB1, CAMK2D, IL1RAPL2, UNC5D, SLIT2

Column: 12993_2024_240_MOESM2_ESM.xlsx-Supp_Figure_8B-Unnamed_338
Genes (117): PDE4D, BRINP2, PCSK2, NTM, ATP6V0C, ACTG1, NFIB, ATP2B2, PTPRT, ETV6, NPTXR, CNR1, RASGRP1, CDH12, CREG2, SEL1L3, CHST11, SLC17A7, LMO4, KCNT2, ATP6V0E2, CAPS, LRFN2, SLC24A4, CSGALNACT1, CDC50A, IGSF8, SLC8A2, MGAT5, TMEM132D, GRIK3, TMEM38A, ALDOA, DDN, GABBR1, CANX, NECAB3, PSAP, ATP2A2, ZEB2, PTPRK, IL1RAPL2, SDK1, SERINC1, SMAD3, SNCA, NEUROD6, PPARG, PAK5, TUBB2A, ATP1A1, GABRA1, CALR, GRIK4, RNASEK, SELENOK, HSP90AA1, ATP6AP1, LRPAP1, RTN4R, SYNGR1, CDS2, YWHAG, SATB2, SH3GL2, GDE1, HS3ST2, PRKCB, ATP2B1, HSP90B1, OLFM1, APLP2, DYNLL1, KLF13, ARHGAP15, CLSTN2, ATP6AP2, STUM, CACNG3, CD47, NDUFB9, ITM2C, CX3CL1, NTRK3, SPARCL1, UTY, RGS6, ARL6IP1, PGRMC1, TMEM132A, PRNP, SLC44A5, EFNA5, SLC35F3, FHL2, GALNT14, SDK2, TUBA4A, COX6C, BCL11B, SYT11, MPPED1, SULF1, NPAS2, NPTX1, CCK, COL6A1, FRMPD4, NNAT, CTSB, SYT4, SV2B, ACTB, SLC6A17, DKK3, HSPA5, SUSD4

Column: 12993_2024_240_MOESM2_ESM.xlsx-Supp_Figure_8B-Unnamed_346
Genes (61): CEP112, NEBL, TMTC2, RBMS3, NKAIN3, CCDC85A, GRIK1, ARHGAP18, KLF12, KCNK2, PDZRN4, THSD7B, GRIN3A, FAT3, SLC24A3, ADCY8, PITPNC1, CAMK2D, USP29, NHS, TSHZ2, ROBO1, PTGDS, SFMBT2, NRXN3, KIRREL3, CDH8, GLRA3, LCORL, TAFA1, UNC5D, UNC13C, TAFA2, ADARB2, NELL1, SEMA6D, CAPS, CDH7, STXBP6, NDST3, ASTN2, CDH18, DCC, HAP1, LHFPL3, HS3ST4, ELMO1, LIMCH1, TOX, CNTN6, APOE, ATP10A, TRHR, PIP5K1B, ALCAM, ADCY2, FSTL5, ZEB1, TRPM3, EDIL3, PHACTR2

Column: 12993_2024_240_MOESM2_ESM.xlsx-Supp_Figure_8B-Unnamed_370
Genes (182): KCNAB1, SLC24A4, GPR149, TMOD1, CACNB2, COL9A3, LZTS1, CACNB4, PLPPR4, ITPKA, NDRG4, KCNK13, SLC17A7, SPOCK3, UTY, STOX2, VGF, DIAPH2, GRM8, LRTM1, FOXP1, PMEPA1, ELMO1, ARPP19, GLCCI1, DRD1, NGEF, FKBP1A, CHRM1, PKP2, PPP3CA, SLC32A1, ABI3BP, SEC14L1, TAC1, NPAS2, GNG7, RYR3, MPP7, EPHB1, PDE1C, ZFHX4, KCND2, CCDC88C, SGK3, KCTD16, RNF150, FRMPD4, GPR88, MEIS2, SMPD3, ABLIM2, NETO1, GPM6B, HPCA, ACTN2, HOMER1, LMO4, PDE7B, PHACTR1, CACNA2D3, FLRT2, ELMOD1, CAPS, PENK, INF2, ARHGAP10, AREL1, ZDHHC14, SLIT2, OSBPL8, PDE2A, NECAB1, RASGRP1, CPNE5, PDE4B, CHST11, KCTD1, KCNIP2, RGS9, LYST, PDZD2, SH3RF2, ITGB8, BCL11B, NRG1, ATP1A1, DGKB, GNAL, WIPF3, YPEL2, MAPK4, NEFM, DGKH, OTOF, PPP1R9A, ZFYVE28, KCNH3, TRERF1, KCNH5, ABAT, RBFOX3, GAD1, CX3CL1, SLC24A2, SLC35F3, LMO7, PLCB1, DLGAP2, RGS20, HTR4, CDH6, GALNT18, PDE8B, MGLL, ARAP2, EPHA4, KLF9, PDYN, KIAA1217, PDE10A, NTRK3, WASF1, GRIA3, MYO1B, CAMKV, MCTP1, ROBO2, SLC4A4, GABRD, ZSWIM6, TAMALIN, ST8SIA3, ITPR1, UST, PTK2B, ADRA2C, ACAP2, PCP4, CHN2, WFS1, GRIN2A, PPP3R1, NELL2, ALCAM, SV2C, CAMK2N1, ATP2B2, RARB, MPPED2, SMAD3, PPP1R2, PPP1R1B, BCL11A, EBF1, PDE1B, FOXP2, GUCY1A1, SLC2A13, CHSY3, CAMK4, HS6ST3, ICAM5, ANO3, RCAN2, BACH2, SORCS1, KCNJ4, HRAS, GAD2, BAIAP2, HS6ST2, LRRK2, EPHX4, ATP2B1, GSG1L, SYT6, CNKSR2, PRKCB, DGKI, KCNQ5, ADCY5

Column: 12993_2024_240_MOESM2_ESM.xlsx-Supp_Figure_8B-Unnamed_378
Genes (66): TMEM108, KCNIP1, SEMA5A, VWC2, NPAS3, KCNH7, DSCAM, ASTN2, TSHZ2, PIP5K1B, SLC17A6, PDZRN4, CNTNAP4, NALF1, SCN9A, SPAG16, TAFA1, MGAT4C, PDE4D, TMEM163, EML6, CAPS, PPM1E, GLT8D1, LSAMP, NRP2, GNAS, DSCAML1, ZFPM2, UNC5D, BRINP3, CEP112, ELAVL2, PCDH11X, PEX5L, TRPM3, PTPRK, SPHKAP, DNER, SLC8A1, SDK1, ZBTB20, GRIK1, GRIN3A, ZMAT4, GABRG2, CDK14, CDH4, KCNJ6, NR2F2, ADAM12, DMD, RESP18, FARP1, FMNL2, PCDH15, CAMK2D, KHDRBS2, GKAP1, SOX5, PLCB4, NXPH1, NELL1, FRMPD3, SOBP, ADCY8
